Paper: PMC4297870
Source: Rummagene, which extracts columns of genes from supplementary tables. Genes are given as human symbols even where the study used another organism, and not in the table's order.

Column: mmc6.xlsx-MesoEcto-_vs_Endoderm-PROBE
Caption: mesoderm and ectoderm versus endoderm (Gu et al., 2004) showed no enrichment (Figure 2F; **Table S5**)  Table S5. Gene Set Enrichment Analysis for Markers Expressed in Mesoderm and Ectoderm and Absent from Endoderm in EpiSCs Maintained in the Absence versus the Presence of IWP2, Related to Figure 2
Genes (137): GLRA1 PLXNB2 FAH RBCK1 MYCN MTM1 EPHA8 XPA ADRB2 GHRHR SLC67A1 KCNS1 DNMT3A MATR3 EIF4E TNFRSF1B FKBP7 PIPOX ZFP37 IL4 MCM5 INA ATOX1 GSTM2 FABP5 ATP5MK SLC7A3 GRN MRPL51 KRT31 H3C7 PKP1 RHOC LPL CCR9 PDLIM4 GSTM5 MYL1 UBE2K CDH3 IL1R2 SLC34A1 ATP5MG KTN1 GSTT2 NUFIP1 MAP3K5 SOX7 RAE1 ARPP19 RPL37A RBBP7 ROCK1 PPP1R3C SFRP2 ABCB4 RANGRF NDUFC1 BTRC PTGIS SALL3 CRMP1 HOXC8 RB1 GADD45A GABRG3 JCHAIN OGT DTYMK PREP RTN2 PLA2G10 TUBB3 BCAT1 HOXA2 FXYD6 KDR NECTIN3 BCHE DUSP8 MRPL55 TUBA1A TIMM9 LY6E STMN4 PDCD6 CIB2 ZNF260 TBX6 MRPS10 KLF1 SULT1A1 SOX3 KCNJ12 TIMP1 FOXC2 ERCC1 ORC2 ALDOC CBX3 RBPJL MGST1 PHEX ACTC1 LDB2 SLC27A2 IDH3G PCP4 PHGDH CYP7B1 CETN3 DIO2 HRH1 PMM1 TBXAS1 PROCR DBP PHKA1 SLC8A1 CXCL12 ATP5MF RGS10 KLK8 GATM PSMB3 GRB2 GBX2 CKB OPN1MW ITM2A CELF4 STMN3 DTX1 OLR1 NDRG2 PTTG1 CD160

Column: mmc6.xlsx-MesoEcto-_vs_Endoderm-GENE_SYMBOL
Genes (129): SLC34A1 PDCD6 OPN1MW BCAT1 GSTT2 RBBP7 DTYMK LPL CYP7B1 FOXC2 DNMT3A TIMP1 OLR1 PPP1R3C IDH3G MRPS10 DTX1 PTGIS DBP GBX2 KLF1 LDB2 CETN3 MCM5 NDUFC1 LY6E HOXA2 GSTM2 PKP1 JCHAIN DIO2 PLXNB2 NDRG2 ADRB2 RHOC FKBP7 IL4 CD160 MYL1 GABRG3 CCR9 PLA2G10 STMN4 RAE1 PTTG1 CKB PHEX PHGDH SFRP2 MGST1 OGT MTM1 CIB2 EIF4E CXCL12 XPA ATP5MG KLK8 CBX3 SULT1A1 GSTM5 ATP5MF SOX3 MATR3 MYCN SLC7A3 ATP5MK KCNJ12 KDR GLRA1 PHKA1 MRPL55 GATM CDH3 KRT31 PMM1 STMN3 RGS10 EPHA8 ALDOC MRPL51 ATOX1 FABP5 PCP4 PREP RPL37A TNFRSF1B DUSP8 SALL3 KTN1 BTRC FAH PDLIM4 ITM2A ABCB4 ZFP37 NUFIP1 ERCC1 PSMB3 BCHE MAP3K5 TBX6 RBCK1 RB1 CRMP1 NECTIN3 TBXAS1 FXYD6 GRN IL1R2 KCNS1 INA TUBB3 GHRHR ACTC1 PIPOX ROCK1 SLC67A1 PROCR SLC8A1 SLC27A2 GRB2 GADD45A RTN2 SOX7 TIMM9 H3C7 HOXC8 HRH1

Column: mmc4.xlsx-DefEndoderm-PROBE
Caption: al., 2011; Tada et al., 2005 was highly enriched in conventional EpiSCs (Figure 2F; **Table S3**)  Table S3. Gene Set Enrichment Analysis for Definitive Endoderm Markers in EpiSCs Maintained in the Absence versus the Presence of IWP2, Related to Figure 2
Genes (96): GPM6A GATM BARHL2 KRT8 SERPINB9 ROR2 AEBP2 NPTX2 CXCR4 HHEX PLXNA2 LBH TLE2 EDN1 TCF7L2 CLDN4 MGST2 FOXP4 ANGPT2 CPM DKK1 CCKBR DUSP4 KCNK12 COL4A6 MINDY4 SLC40A1 SLC1A1 TMEM184A PARM1 SEMA6D CER1 BMP2 ANKRD6 CYP26A1 TBX1 CALB1 PGA5 FOXA2 SOX17 RBM24 EPSTI1 PBXIP1 IRF6 GPR37 CREB3L1 HPGD ISL1 VWF PCDH1 ZMIZ1 HIPK2 CHI3L1 FOXQ1 DKK4 MNX1 GATA6 FHL2 SPP1 DACT2 CDKN1C EYA2 SOX4 KISS1R PRDM1 FGF17 CALCR CAV1 KRT18 ELF4 LGR5 C2CD4B RHOBTB3 GATA4 GSC KRT19 IGFBP7 ST8SIA4 PCBD1 EOMES NTS OTX2 CLDN6 MIXL1 TMOD1 FAM184B MANEA CD55 APOE ELOVL2 TDRD7 HAS2 FOXC1 YPEL2 MFAP4 PCDH10

Column: mmc4.xlsx-DefEndoderm-GENE_SYMBOL
Genes (89): ELOVL2 HPGD MGST2 FHL2 LGR5 MFAP4 LBH CPM CLDN6 ST8SIA4 DACT2 TLE2 FOXC1 OTX2 EOMES NPTX2 SEMA6D BARHL2 TBX1 SLC1A1 KISS1R CLDN4 ANKRD6 RHOBTB3 GATM HHEX IRF6 CALB1 SPP1 DUSP4 PBXIP1 BMP2 MIXL1 ANGPT2 RBM24 MANEA GSC CYP26A1 TMOD1 EDN1 CXCR4 FOXA2 DKK4 PCDH10 CAV1 CCKBR IGFBP7 APOE HIPK2 KRT18 GPR37 VWF ROR2 ISL1 CER1 ELF4 YPEL2 KRT8 DKK1 SOX17 KCNK12 SERPINB9 CALCR SOX4 HAS2 PRDM1 PGA5 TCF7L2 NTS CDKN1C GPM6A EPSTI1 PLXNA2 CHI3L1 FOXQ1 CD55 CREB3L1 GATA4 FGF17 GATA6 PCDH1 EYA2 COL4A6 PCBD1 AEBP2 SLC40A1 TDRD7 KRT19 FOXP4

Column: mmc5.xlsx-Endo-_vs_MesoEctoderm-PROBE
Caption: al., 2004 and found strong enrichment of this set in conventional EpiSCs (Figure 2F; **Table S4**)  Table S4. Gene Set Enrichment Analysis for Markers Expressed in Endoderm and Absent from Mesoderm and Ectoderm in EpiSCs Maintained in the Absence versus the Presence of IWP2, Related to Figure 2
Genes (146): RAD51 COL18A1 LTB CPA3 TEX264 KRT18 NID2 DAB2 GAS6 CLDN6 GADD45B IGF2 BHMT2 CLCN3 SERPINH1 APOM LNX1 NECTIN2 ARSA APOE SCEL STARD10 LPAR1 ELF3 PTH1R LGMN TNNC1 SIPA1 PLAT FOXD4 NRP1 GSN CSRP1 ITM2B CPD KRT8 EMB LHX1 FOXA2 KLF6 XPR1 LGR5 PDZK1 TEKT2 SOAT2 MPRIP DKK1 WNT11 DUSP1 CPN1 APOC2 FHL1 AMBP CTSC SLC2A2 TMPRSS2 KLF5 CDKN2B DMD CER1 NR1H3 APOA4 LCP1 COL4A1 NR4A1 JAK1 GPX2 GGTA1 EFNB1 CYP26A1 CLDN7 AHR RDX SLC16A1 FGFBP1 MYO5B JUNB FOXA3 SRGN SAT1 RECK TACSTD2 NR2F2 APP HEY1 VIL1 F10 CITED1 POLG GAB1 NEDD9 FOS RRBP1 DSC2 PRSS12 ADAM19 IGFBP5 PON2 SLC2A3 MAPK12 TFCP2L1 LRIG1 LRP10 CHRD XBP1 PHLDA1 CASP4 APBB2 EPHA2 MSX1 CUBN AFP PCBD1 GJB3 CTSZ EYA2 SLC7A7 ABCD4 NFKB1 TFPI CAPN6 FGB EDEM1 CDKN1C KRT19 LAMB3 VTN FOXA1 SOX17 APOA1 RBP4 PERP TTR HDC SLC7A9 FOLR1 SLC34A2 CLDN4 ESRRA GPC4 SIX1 IGF2R TRH CTSH CNN2 COL4A2

Column: mmc5.xlsx-Endo-_vs_MesoEctoderm-GENE_SYMBOL
Genes (142): SIX1 EDEM1 GPC4 GJB3 CLDN7 FOXA2 PLAT TEKT2 SLC7A7 RECK MYO5B EMB CLDN6 PERP MSX1 KLF6 IGF2R IGF2 DKK1 PHLDA1 PDZK1 CDKN2B JUNB TACSTD2 SLC7A9 LRIG1 NR2F2 NEDD9 AHR LHX1 TFPI SCEL FGFBP1 GADD45B CTSH TMPRSS2 VTN RBP4 XBP1 ADAM19 SERPINH1 F10 ELF3 GGTA1 NR1H3 CTSZ NRP1 NECTIN2 CYP26A1 COL4A1 CTSC APOA4 COL4A2 LRP10 FOXA1 CLDN4 DMD CHRD CPA3 VIL1 PRSS12 KLF5 AMBP LGMN NR4A1 SOX17 PON2 TTR APP FHL1 TRH KRT18 DAB2 HDC CAPN6 DUSP1 CSRP1 CUBN FOS LGR5 EYA2 SLC2A3 WNT11 SLC2A2 TEX264 NID2 CDKN1C COL18A1 FOXA3 RDX BHMT2 EPHA2 KRT8 GAS6 AFP SLC34A2 APOM APOC2 POLG GPX2 GAB1 LAMB3 NFKB1 LCP1 ABCD4 SIPA1 CPD JAK1 TFCP2L1 APOE FOLR1 APOA1 ARSA FGB GSN CLCN3 FOXD4 CNN2 ESRRA STARD10 XPR1 EFNB1 PCBD1 DSC2 TNNC1 SLC16A1 SAT1 CPN1 IGFBP5 SOAT2 ITM2B HEY1 MAPK12 RRBP1 RAD51 LNX1 CITED1 LTB APBB2 CASP4 CER1 KRT19

Column: mmc3.xlsx-Gastrulation-PROBE; mmc3.xlsx-Gastrulation-GENE_SYMBOL
Caption: strongly enriched in conventional EpiSCs when compared with EpiSCs treated with IWP2 (Figure 2F; **Table S2**)  Table S2. Gene Set Enrichment Analysis for Gastrulation Markers in EpiSCs Maintained in the Absence versus the Presence of IWP2, Related to Figure 2
Genes (29): SPRY2 CER1 WNT3A CHRD GSC WNT3 MIXL1 SHH TBXT FZD8 IFITM1 SMAD1 EVX1 BMP4 MESP1 IFITM3 SOX17 FOXA2 PRDM1 NOG EOMES LHX1 HHEX WNT2B LEFTY2 DKK1 FGF8 DAB2 FST
